Source: Rummagene, which extracts columns of genes from supplementary tables. Genes are given as human symbols even where the study used another organism, and not in the table's order.

Genes (2141): SIDT2, WASF3, ZNF595, SLC39A5, APBB1, A4GALT, TFF2, TUBB2B, PRNP, TSPAN5, MPC1, AKAP6, ASF1B, MAPK10, GLI3, UBE2S, GBP5, NNAT, CFAP221, GSTM3, POU6F1, F2R, CBX7, FAM110D, CDCA7, ITGA2, IL33, CAND2, FUT4, SMC4, RGS11, ABHD17C, RAB3A, CELF2, MMP10, RCAN2, ADCY5, HMMR, TNXB, FUZ, FAM117A, ARHGAP6, TRAIP, TP53INP2, PAMR1, FMO2, F2RL2, TARBP1, AKAP19, ITGAX, C1QTNF3, MFAP4, MYO7A, TTLL7, SCUBE1, GJB4, TDRD5, TLX1, FOXM1, KLHDC8B, NUP62CL, FLNA, ABCC9, KCNJ15, ACER2, DENND2C, XCR1, RARRES1, NEB, COL5A2, SYNGR1, PGR, MSX2, RHOB, DCAF13, DARS2, CDC20, DHRS9, ARPC1B, AGT, DDR2, ITPKB, GCNT4, SLC27A2, GRIN2A, SLC52A3, BMP8A, KL, PIK3C2G, AMH, ERN2, REEP2, NRTN, GGTA1, PPL, SLAIN1, TOX3, CREB3L1, ST14, KCNMB1, BNIP5, GPR160, HES6, NEK2, DNAH17, KAT2B, MASTL, CC2D2A, PIK3AP1, NXPH3, OLR1, RAD54L, NECAB1, POC1A, TMEM26, MKI67, PRR15L, MAMDC2, ADAM8, MUC12, HELZ2, CNR1, TMEM47, TACR2, IL17RB, RFC4, GNG7, SALL4, AGBL2, PDLIM3, GPR146, FOLR2, EPHA4, TYMP, WFDC1, OXCT1, MCTS2, MT2A, PDE4C, SYNPO2, TK1, MYL9, PIMREG, RAB19, ZNF662, ADAMDEC1, ANLN, CSRNP3, POF1B, FNBP1, DBF4, ATF3, ADAM12, P2RY6, PACC1, CCN4, MTFR1L, BTC, ST3GAL3, HOXA4, NFIX, PMEPA1, WSCD1, LRCH2, CCNO, LAMP3, FAM229B, RBL1, HIF3A, CA11, FAM149A, ZNF385B, F2RL1, COL1A1, PAK3, EMX1, BAMBI, CHRNA5, SLC17A9, ZNF518B, SH3KBP1, ZFPM2, FIGN, JAK3, PPM1K, CXCL16, POLR1G, CLDN1, SCARA3, STOX2, PPP1R3G, TACC3, KIF15, SLIT3, PRDM5, MPZ, ECT2, BBC3, CKB, COL22A1, TNFRSF12A, TEF, TUSC1, MAPK8IP1, LRRK2, ANKRD37, SVEP1, PDE1A, FEZ1, CREG2, KLHL13, RUNDC3B, SACK1H, ANKRD35, GOLT1A, PLAU, SYNM, B3GNT8, TNFSF12, GPER1, SYNC, FGF7, EFCC1, SH3BGR, HK3, APOE, PRAG1, NOX1, SERPINB5, TPX2, ZNF134, BCL2A1, NPTXR, PCDHGA2, TMTC1, HSD17B6, MYOM3, LRP8, FAM81A, CAPN9, LRRC3, CDH17, FAP, CLU, HAGHL, C1orf21, ADAMTS15, CASQ2, PLAC9, CETP, GRIP1, LAYN, PRADC1, CACNB4, PTGDS, ARHGAP24, APCDD1, LYN, WNT2, ANO9, ISG15, ADAMTS2, THBD, MXRA5, TAGLN, PHC1, PDZD4, SMPD1, C1QTNF7, DHRS7, PDK4, TOP2A, WNT4, GLRB, NACAD, ADAMTS8, TTLL6, ASPA, ST8SIA1, INKA2, PLEK2, TGFB1I1, FABP6, CHEK1, MT-ND6, DUSP19, DUOXA1, USP43, SBSPON, MMP7, CEMIP, MTBP, IGFBP3, KPNA2, SLC2A5, WWC1, ARHGAP39, SORBS2, ABHD8, HOXA2, MAL2, PLEKHO1, ADAMTSL1, HSPD1, OSBPL6, HRH2, ARHGAP20, MMP11, BATF2, CXCL12, LIMS2, HDGFL3, KIF12, BOP1, LY6E, RNF217, LGALS9C, FCGR1A, FIGNL1, DZIP1, NMUR1, DSG2, KDELR3, PRC1, NGFR, ACOX2, NFKBIE, RUNX1, SPTBN4, LRRC4, WDHD1, FIBIN, FZD2, ADAMTSL4, S100A1, GDF15, CSMD2, EFEMP1, WNT9A, KIF14, NOTCH3, PPP2R2B, CHRDL1, HKDC1, SLC4A3, RTL5, LDHD, ROR1, HNF1A, TENM2, PCLAF, PLIN4, TMC5, FAM3D, RORA, SLC39A10, CCR10, TSPYL5, MCM10, MYOM2, GJB3, TIGIT, CYB5R1, BNIP3, ZNF677, CFAP43, TRPV6, BARX1, GALNT15, ILK, LGI4, PITPNM3, GPT, FGF14, CCDC146, STON1, FRMD3, PRAME, ZNF385D, TIMELESS, DCN, SLCO4A1, GPRIN3, LZTS1, RBMS3, RBPMS, KNSTRN, CRYL1, RGS9, MTURN, PILRB, CEP85L, TUBA1A, KCTD15, CAMK1D, PCDHGB7, AP1M2, LMNB2, PDE2A, SMIM10L2A, SSPN, SYNDIG1, ZNF229, COLEC12, LILRB4, VSIR, SERPINA1, MAP6, CSTA, CDCP1, TNNC1, SPDYE5, SACK1B, SLC16A7, E2F7, TOM1L2, FKBP10, NCALD, CDCA3, PIP5K1B, RGN, PODN, PDZD2, LHPP, MT1X, PLXNB3, KIF20A, CXCR2, NRG1, PAFAH1B3, ALDOC, OSBPL1A, WDR90, SERPINH1, MAD2L1, IGF2BP3, MALL, RTN4R, MAP9, HMGB3, EDN3, KIF18B, GALNT17, DTL, PRKCB, VSTM4, CYRIA, AADAC, VAMP2, ATOH8, GGH, CTSF, FAM228B, GRIN2D, PEG3, MYOCD, ZNF880, XK, RAP1A, RHEX, THY1, PODXL, MDGA1, CACNA2D2, RFWD3, RHBDF2, PMM1, SMIM10, ANKRD29, E2F2, NCAM1, NCAPD3, CDC25A, OSR1, ENTPD3, BAG3, NRN1, PCDH9, ZBTB47, SEMA6D, RNFT2, FOXA2, CCDC78, PLA1A, GNAO1, SCN7A, FABP4, PRKN, NDRG2, INHBA, TLL1, NELL2, MAPK15, APLP1, DCLK2, FBXO27, OSM, PLCL1, FAM13A, FAR2, KIF24, SDS, PPP1R14A, LPAR1, USP2, PLK4, CDC25C, TIGD1, SMC2, ACADSB, GPX3, FGF13, NR4A1, MMP1, COX7A1, SHF, PTN, AFF3, POPDC2, MATN3, EPHX1, EPOP, ZNF135, EPHB6, TMT1A, TIMP3, ZIC2, PLPP1, CYP4F12, KBTBD12, ADAP1, RHPN1, YDJC, PCDHGC3, SPACA9, BID, HCN2, ABHD11, COL4A1, CCNF, PARPBP, CADM1, NR2F1, ATP1A2, MDK, PITX1, PTPRS, ECEL1, PTGIS, CLSPN, MPV17L, CCL20, EXO1, THRB, IL2RA, COL4A5, ASAH2, OSBPL3, PRDM8, DNAAF9, CHL1, CSRP2, KRTCAP3, LLGL2, BRI3BP, LMOD1, HOXC11, IQCN, IDO1, TUB, ARHGEF4, CDT1, OSGIN1, GHR, CCL3, SLC25A23, PTGER3, CYBRD1, CLDN4, C4BPA, GABRD, MOCS1, USP51, LMNB1, FCN1, TSPAN2, GABARAPL1, ASB2, SMOC2, CLIP3, CNTN4, MUCL3, TPSB2, SALL2, CLEC10A, PDZRN3, MARVELD3, CDX2, FBXO17, ID3, BLACAT1, ARRDC4, CIT, TMEM139, CRACR2B, CENPI, TYMS, KCNH2, XPNPEP2, FAM111B, PKNOX2, VCAN, BDH2, TMEM71, MOCOS, KCNK3, VSIG2, SPEG, ENTREP1, WDR62, SOX4, CEP15, LY75, DDX11, SCN3A, MET, ZSCAN31, MOGAT3, HOXC10, GNAI1, MFAP2, GPX2, NCS1, IRAG1, TESMIN, PABPC1L, HNF4A, LAMC2, LOXL2, KCND3, COL7A1, SNCG, CELSR3, ID1, F5, ADGRG5, ESRRG, THEM6, TRIM59, MICALL1, ANKRD65, OR2I1, MELTF, GSDMB, P4HA3, SMTN, CLDN2, PRRG3, SPOCD1, ADAMTS12, ATP1B2, KRT7, THSD4, F12, SATB1, TP73, DGKI, SLC4A11, COPZ2, CHIC1, CAB39L, ADGRD1, GLUL, RBP7, CCNB2, MAPK3, ANKRD13B, L3MBTL4, NFATC4, CCL4L2, ADAMTS1, LIF, APOD, CRLF1, PCDHB4, MCM8, TFAP2A, SIX1, ERFE, L1CAM, MICU3, HOXA5, POP1, PDE7B, TENT5B, P2RY1, RGMB, CHSY3, KRT17, CCNE2, GJB1, SELENOP, CD72, RBP1, SPACA4, SSBP2, ARHGAP10, HOXB13, AGMAT, NDNF, ACTC1, VSTM2L, LMO3, RNF43, CENPF, HEATR1, KCNN3, FIRRM, HES2, AHNAK, BEX5, LIFR, RIPK2, COL12A1, HPGD, RELT, TMEM200B, MT1E, CLDN7, PALM, GEN1, MYRIP, IL16, FOXD2, LIMCH1, COMP, CLN6, LGALS4, GNAL, SNRPN, IL17D, HPGDS, CTTNBP2, RNF150, GPRIN1, ADRB2, ARSL, CPED1, RNF122, ALDH6A1, EGR1, RCC1, LAD1, NBEA, SOX2, EIF4E3, CITED2, GLIPR2, BAIAP2L1, ZNF471, TNFRSF11B, DSTN, MACC1, PRELP, C1QTNF6, ASPHD1, TSC22D3, EFHD1, STC2, HOOK1, CCL3L3, CYP39A1, FHL5, POPDC1, PRR15, MKX, ROR2, HBA2, ADGRL3, HOXA11, RTL8B, CBLC, FANCI, SLC28A2, CILP2, DNASE1L3, EPM2A, ARHGEF26, FNDC5, SPAG5, FANCB, S100B, SLC1A5, KNTC1, CDCA2, ACKR2, SCN3B, SLC9A5, SLC44A4, GGT6, MKNK2, PDLIM4, TMC7, CNTN1, ECM1, CKAP2L, TBC1D31, PRICKLE2, CLEC5A, PRR7, NUSAP1, HMGA2, ECHDC2, NTN1, BRCA1, GPRASP1, MATN2, SLC28A3, ABLIM3, EPHB2, BEX4, SPARC, URB2, GADD45B, ILDR1, HSH2D, PLOD3, ZNF888, DAAM2, NLRC5, IL2RG, HLF, BNC2, POLQ, TMC6, COL4A6, CDIP1, RECK, HACD1, KRT20, NOVA1, ADGRF4, CCDC107, MAOB, AUNIP, DIAPH3, CDH2, TIMP4, IYD, SHH, GPR3, SPINK1, SLC9A4, SPDL1, SCRG1, RASGEF1A, PRKAR2B, HBB, MMP12, CKS2, KRT18, ZBTB4, GFRA3, CDKN1A, ZNF793, FRZB, CCL21, SELENOM, GNAZ, LANCL3, CDC7, ANK2, FANCA, SLC12A8, BDKRB1, FBLN1, NR3C1, CARD11, KLHL35, CRYAB, OLFML3, TEDC2, HMGA1, POLE2, CAV1, CDCA8, ETNK2, FAM180A, UGT8, RASL12, SLC25A4, KRT23, FHOD3, SUSD5, TRIM10, CXCL9, TUBB3, C2orf15, GSN, EPS8L3, PTGER1, AK4, PDGFRB, CLDN3, PTPN13, GFOD1, MAF, CEP55, RNF180, SLC51A, RERG, TNFRSF10B, PDX1, PLN, SFRP1, PI16, KIF11, TNFRSF9, ASPM, COL21A1, DUSP1, FOXF1, EOMES, ADAMTS6, IL4I1, PIPOX, HNF1B, RAD51AP1, FAM107A, ALDOB, SAT2, SNPH, MPDZ, PRR11, ATL1, SYNE1, SEZ6L2, STAT1, BLVRB, TSPOAP1, INKA1, ATAD5, HELB, NPR3, ABCA13, CYP1B1, RAB9B, CXCL8, UHRF1, CLIC3, CHIT1, DISP1, SLC25A34, FNDC4, DNMT1, ZNF569, SERPINE1, PCSK1, NXN, RNF128, ZNF853, RELN, ESCO2, AKR1B10, DLGAP5, ACE2, CHST1, FAXC, GPAT3, HSPB8, CHRM3, POU5F1, TAMALIN, TIMP1, WNT5B, MYEF2, ARHGEF37, ASAP3, ADAM23, PROC, CYP2B6, MSRB3, CFAP91, KIAA1614, SYPL2, HGD, PHYHIP, PDE5A, TONSL, BIRC5, CD79B, KRT8, SPART, MAGEE1, TM4SF5, VAT1L, C2CD4A, PDE8B, THBS2, DUOX1, DPY19L1, SULF1, GPR155, PINK1, KIF26B, SLX4IP, PHYHD1, PCDHGB6, ARLN, C2, FGFBP1, PDE9A, PRKCG, CPA3, TUSC3, HENMT1, HACD4, PTGS1, DKC1, MAGEH1, MTHFD2, TNNI1, PDE1B, C2orf72, CLSTN2, NR4A3, FAM184A, ESRP1, GAS7, MAP7, AJUBA, FOXP2, CRACD, NOX4, EVA1A, ZNF568, MPP2, EPHA10, DPT, IGFBP5, HMGN5, HOXC8, TCEAL3, CHADL, MPP7, CH25H, SLC16A9, MROH6, CKAP2, OIP5, ST6GALNAC3, TMOD1, RRAD, CTSV, FOXS1, TGFBR3, PCDH7, AKAP12, NUDT7, ZNF724, OLFML2B, DTX3, IGF2BP2, CDKN1C, ATP11A, DIRAS3, PLXNA1, CIDEC, ACAN, RPS6KA5, CLCN2, BLM, ESPL1, NXPH4, CLMB, NTN4, BEX3, DNA2, BMERB1, GINS4, BTD, DACT3, NR5A2, GALNT16, GSPT2, CLEC3B, TNFSF11, MAPRE3, PALM2AKAP2, NFASC, BIK, SCN4B, SLC29A2, SRMS, HOXA13, HNF4G, PIGW, SMIM5, INAFM2, ITGA9, PLA2G7, GPRASP2, PAQR4, TMEM200A, EFNA3, STARD5, SPP1, ACTA2, ZWINT, HOXC6, CIP2A, TSPAN13, PRSS22, LRFN4, PPP2R3A, TMEM74B, GAS2L3, SIX4, SCIN, KCNAB1, AMT, TNS2, PTPRZ1, METTL27, MACROH2A2, MCM7, ITM2A, LGR5, TMEM63A, RASL11A, TSPYL2, CFAP157, SORBS1, CES2, KIF2C, BATF, MID2, COL10A1, KCNMA1, SMAD9, GAS1, DCBLD1, HOMER2, ADH1B, RGMA, OAS2, NCAPG, CROT, TRIM31, RCC2, BCL2L14, SGO2, EME1, ORC6, GFRA1, GREM2, DNAJB5, SKP2, TOX, SLC22A17, NEURL3, FBXL6, GSTM5, ZNF485, LAMA2, WNT7B, TRIM15, SGO1, SNCA, KCNJ14, DNAJC18, STARD9, SELENBP1, SLC9A9, TBC1D30, C3orf18, CFD, PAIP2B, CFL2, ACACB, KIT, ATP2A1, OTX1, TMEM100, RPP25, HELLS, CALCOCO1, CCDC9B, TSHZ3, KCNC3, ZNF287, KLK6, UBE2C, PPP1R3C, ITIH5, FCGBP, FKBP5, GPD1L, SERTAD4, CAVIN1, MITF, ZNF761, MSR1, FEN1, SYTL5, TTC9, HASPIN, BCL11A, TSPAN8, SGSM1, TROAP, CERS4, GABRB3, TLE2, DNAH3, CHST13, GDPD2, ARMCX1, LINGO1, PUS7, RAD54B, NR6A1, ME1, CATSPERB, CDH23, TMOD2, BMP6, PRRT1, NCKAP5, PARD6G, ZGRF1, CPLX1, RTKN, PYGO1, ZNF829, ITPR1, PRR19, ECHDC3, ZNF469, C16orf89, PSD, ABCA9, ALKBH7, CNGA1, PKDCC, HK2, ZFP28, KLF4, RSKR, MYEOV, KLHDC7B, E2F1, GRIK5, MAP1B, AASS, CDH11, RUMY1, DNAH5, KCNQ4, DUSP5, RAB3C, EPCAM, NME1, PLEKHS1, PRR5L, CHML, SGCD, RASSF7, SH2D2A, KCNIP3, CENPE, CD80, RNF207, TLR3, CPXM1, ABCA8, ZNF626, TCF21, CENPW, OVOL1, OXTR, IRX3, CSRP1, MRGPRF, RTN1, TICRR, HROB, ERCC6L, ENC1, TDRP, TNFRSF4, TMEM8B, SYP, ACTG2, DES, FANCD2, MYBL2, FAM50B, NUF2, STRIP2, TUBB6, FCGR3A, NIBAN1, FHL1, ZWILCH, ATAD2, CENPL, SUSD4, PCSK9, EFHC2, NANOS1, SLC12A7, MMS22L, RAB30, STUM, C3orf52, IKBKE, TPSAB1, LTBP4, MC1R, OLFM1, RFC3, TAFA5, EEF1A2, COL8A1, SSC5D, AR, DYNC1I1, PYCR1, NOP2, CGN, NTRK2, SAMD12, PYGM, CNFN, MICB, ANGPTL4, KIF20B, PPM1H, ELFN2, MXI1, SMIM22, SOX9, ITGA11, CNN1, HAS3, ECRG4, AAMDC, PYCR3, MEST, CXCL17, SOD3, VIL1, CXCL11, ORC1, FZD10, E2F8, KCNJ5, AOX1, MEX3A, PASK, GAD1, SEMA3E, PARD6B, ZNF468, ZNF239, RBPMS2, TREM2, ANKRD33B, CDC6, CORO2B, AQP3, SERTAD1, PTK7, CEBPD, ADCY2, PRKACB, MMP28, FERMT2, MASP1, LARP6, RMI2, CBX2, PALLD, PRKG1, ARHGEF25, IL6R, ACADM, CHAF1B, GPRC5A, FOXN3, SNX10, C2CD4D, MEIS1, STAC3, REEP1, MTFR2, PLCH1, NHSL2, AMPH, RAB6B, FAM91A1, MGP, STK31, EHF, RASD2, MYLK, TRIP13, NUDCD1, NUPR1, HDAC9, TNFSF4, NCEH1, ACKR1, EGR3, SLC2A12, BOC, IGFBP2, MT1M, CTHRC1, FAM13C, FOSB, CYP2C18, ADGRG2, LILRB5, JCHAIN, BMP1, ZNF470, ZCCHC24, MCM2, DKK2, ANGPT2, SH3TC2, FBXL7, RGS2, ALDH1L1, GRHL2, GPM6B, HSPB6, PCDHGB5, P2RY14, PDGFD, HAND2, DOCK3, CKS1B, SMIM14, C4BPB, RIMBP2, SMARCD3, ZSCAN18, SCARA5, CXCL1, SPON1, CAVIN2, IL23A, FOXL1, CENPU, LDB3, CST2, PMFBP1, XPO5, ZBTB16, CCNB1, ELL2, DCHS2, TSPAN7, ARHGAP11A, RASGRP2, APLN, LBX2, UST, TRIB3, EPSTI1, FBXO32, RIMS3, PKMYT1, FBXL22, MPP1, SLC7A4, TWIST2, CLIP4, CAPN12, LIMK1, PTGR1, ATP8B2, GKN1, DMPK, MYOM1, TPM1, CHRNA7, UBD, DENND2A, ZMYND15, CHEK2, ATP5PF, P3H2, NME4, HDX, CAP2, CENPK, ITPR3, ANTXR2, F13A1, PKIA, TEAD4, ALDH3A1, ZNF570, NDC1, CPXM2, SAPCD2, MN1, MUC13, AGRN, MCC, DNAH2, DLG2, NEXN, MINDY1, HOXB6, MMRN1, GADD45G, LEPR, DEPDC1, HPDL, COL6A3, ACKR3, APOC1, FAIM2, PDE1C, SETBP1, CPNE7, LHX4, BGN, CGNL1, GRB7, PER3, COL3A1, CACNB2, DSEL, ESM1, OAS3, FOXP3, JUNB, COL23A1, C14orf132, FAM161B, PBXIP1, PLEKHG4, RHPN2, FN1, CENPM, PALMD, CEMIP2, P3H4, TRPM2, CLDN11, GDPD3, IGSF1, IRF8, ADGRG1, ABCG2, TNFSF15, TMEM150B, ADAMTSL3, AHNAK2, HOXB9, P2RX1, BORA, CAPN6, GYPC, RHOJ, SCG2, PMAIP1, KCNE4, DNM3, LTF, CD1C, FAM3B, SOSTDC1, ANGPT1, SLIT2, MXD1, EGFL6, HGH1, CACNA1D, ABCC3, PBX4, TMEM220, CADM3, TMEM132A, KIFC1, NSG1, SEMA3D, TMPRSS3, SLC15A1, ARHGAP8, ZFP36, ABCA6, CBR1, HMCN2, SIGLEC12, PGM5, FAXDC2, ARFGEF3, GDPD5, MND1, ERO1B, PBX1, KIF21B, NDC80, MAP2, RAB42, INSYN1, CEP72, GTSE1, FLNC, KIAA1549, TXNIP, APOB, EBF4, IL11RA, HDC, PER1, HSPA2, WLS, CILP, TMEM255A, ADM2, ADD2, BAIAP2L2, PHLDA2, MARCKSL1, CHST15, NCAPG2, MINAR1, OGN, LRRC17, INAVA, HOXB7, SEMA4G, RECQL4, SLC6A14, WDR97, DNAJB4, TMEM108, COL28A1, MISP, SKA1, ZNF71, PPP1R3F, HJURP, EVC2, CENPA, FGFR1, RTKN2, NPFFR1, KIF4A, BRIP1, ZBTB7C, ELF3, PTPRO, IFI30, CDK1, SOX17, BMPR1B, IER5L, TIPE3, RDM1, FOXF2, SIRPB1, CLCN5, CARNS1, LAMB3, NFE2L3, ADGRE2, ADAMTS14, KRT80, PLPP2, RAMP1, LIPF, CYSLTR1, LARGE2, CHTF18, TPM2, ZDBF2, SPARCL1, PID1, CDC45, ARHGEF38, ARL4D, HOXC9, APOBEC3B, GAMT, CRY2, FNDC1, CAD, MCIDAS, CMTM7, MDFI, NETO2, FILIP1, SOBP, SYN2, STK32B, GINS1, CPEB2, IGFBP6, VAV2, SLC7A11, PCNA, SEMA5B, FGFR4, TBX1, JUN, TMCC2, RNLS, FRK, DIXDC1, SPC25, MYH11, CCDC69, CIART, NAALADL1, FBLN2, CCDC138, CCDC34, SOX5, ZNF860, THNSL2, AOC3, ROGDI, LEF1, CDON, SERP2, OAT, ASCL2, CDH3, ITGA8, JPH2, BUB1B, PTHLH, SLC5A6, NAP1L5, SH3BGRL, RAD51, RCOR2, UBE2T, UCHL1, MYRF, DTNA, KREMEN2, CPE, CCDC80, FOXA3, BCL2, DDIAS, TMEM25, PKIG, CYP27B1, OCLN, NPR1, DNMT3B, DEPDC1B, MT1G, BTG2, PRKAA2, ANGPTL1, DSCC1, NRXN3, PPAT, CNRIP1, MUC16, PAX8, B3GALT4, CEACAM6, FRMD5, CHI3L1, CXCL6, TLE4, JUND, FAM227A, CFB, MTHFD1L, ARMCX2, MEIS2, TCEA3, GCNT2, SLC26A6, GDA, COL14A1, CHDH, NCR3LG1, ALOX12, NR3C2, DMD, TCEAL1, LRRC2, GSTA4, ZDHHC23, MYB, QSOX2, JDP2, CA2, SHISA3, PIM1, SLC25A42, FOS, ST6GALNAC6, RGS4, B3GNT6, LRRN4CL, KDF1, STIL, CSRNP1, PTPRD, HADH, RYR3, AKR1C2, PLPP3, TDO2, HOXA10, KLF8, FERMT1, PLK1, MCM4, AIF1L, PIF1, JAKMIP2, TTC28, RNASE1, TMT1B, ZNF331, MXRA7, CLMP, ONECUT2, ICOS, ATP13A4, AMOTL1, MAPT, UNC13A, SLC52A2, COL11A1, OMD, ID4, CCL11, KNL1, SKA3, CENPO, SIK1, FCHO1, TNFRSF25, SLAMF8, PCSK1N, ULBP2, SRPX, SPC24, BUB1, SOX21, SPATA13, NPTX2, PLCD4, JAM3, MGAM2, TNS1, CCDC150, SLC60A1, POLD1, PGM2L1, RUMY2, MARK1, KLF15, KLHDC8A, KLF2, EYA2, CLCN4, PMP22, KIF23, NDN, LIPG, SNORC, LSR, EPHX2, GNG11, TUBB2A, KIF18A, WIPF3, IGSF10, NICOL1, CTF1, PPP1R12B, ETV4, MNX1, MYL6, MAP3K21, C1QL1, MYZAP, RASL11B, EFNA2, ANKS4B, CLRN3, C11orf96, LONRF2, C5orf34, TTYH3, AOC1, PTPRH, ZNF879, PKHD1, SLITRK6, MSLN, FGF2, NCAPH, CCDC106, BHMT2, GSTA1, RSPO3, MLLT11, CCNE1, ZNF695, ANO5, RAI2, SNTA1, PGC, FAHD2B, CDC25B, HTR1D, COL5A1, NDRG4, TREM1, ETFDH, AP1S3, TWNK, CXCL3, CES1, DHRS2, EMP1, ZNF415, PBK, C7, NPIPB11, CELSR1, IL11, PGGHG, SHCBP1, SVIL, UAP1L1, STRA6, KCNE3, CST1, MMP9, MEOX1, SOCS2, CORIN, UBE2QL1, PRUNE2, CADM4, DCLK1, BRCA2, PSCA, PLCD1, PNCK, ZNF844, ADH1C, LIG1, FAM110B, CXCL10, NEGR1, TIAM1, CFP, GPR35, GPLD1, CBFA2T3, ZNF483, CENPN, EZH2, SLC2A4, CA14, MFAP5, C10orf95, PTGDR2, CCNA2, CLTB, SACK1E, SINHCAF, MST1R, ANOS1, PTTG1, SEL1L3, TPD52L1, EMP3, SLC7A8, XKR9, SGK1, FGL2, SMDT1, ZNF354C, SGCE, KANK2, PODNL1, BCKDHA, LDOC1, ZNF165, MARVELD2, PARP14, S100A8, DTX4, LYNX1, MSH5, MAGI2, CLDN5, MAOA, TTK, SGCA, HSPB1, CFAP251, FSIP2, SLC11A1, TOMM34, F10, MMP3, C1QTNF2, RAB3IP, DIRAS1, SLC6A16, KLF9, IL32, WDR72, INPP5A, IL24, SLC1A7, CCL15, SCUBE2, IQANK1, NCAM2, GSTM2, TNFRSF10A, SMPDL3B, IFI6, ARHGAP11B, MYO1B, KLHDC1, DSN1, NEIL3, ZNF195, ADAM33, IQGAP3, SPAG16, PHGDH, SUCNR1, HSPB7, TOX2, INMT, TLCD1, TMPRSS4, TCF7L1, FRMD6, MADCAM1, CXCL14, MS4A2, PRIMA1, CDKN3, TRPC1, CYS1, FBXO41, GINS2, GNG4, RCSD1, ESR1, PINLYP, ZIK1, CACNA1H, S100A9, ST6GALNAC2, C3orf70, SFRP4, HAVCR2, ALDH3A2, ABAT, CD300LF, TCEAL7, FXYD6, JAM2, OSCAR, CACNA2D1, PLPP7, CTLA4, C12orf75, VLDLR, CCNI2, RAB15, ITGA7, HAPLN3, PAQR7, COL1A2, E2F3, CDCA5, KCNN4, SATB2, PDLIM2, KCNJ12, ABI3BP, NLGN4X, MELK, CIMAP3, AKR1C3, SELP, EVC, GAB1, LYVE1, RGS5, SOX6, EPB41L3, CARD14, SPTSSB, CGAS, DGKG, SHISAL1, AURKB, EML1, CD36, GLTP, GPR39, SOX15, MGAM, EFS, TMEM238L, RYR2, DNAJC22, AKR1C1, MUC3A, USH1C, EPHA7, TDRD6, RRM2, XRCC2, AURKA, CHGA, PLAUR, ZNF367, IL33R, TRABD2A
Column: 12944_2024_2122_MOESM2_ESM.xlsx-Table_S7-Unnamed_1

Paper: PMC11077862 (part 3 of 4)
